Paper: PMC4419355
Source: Rummagene, which extracts columns of genes from supplementary tables. Genes are given as human symbols even where the study used another organism, and not in the table's order.

Column: supp_jem.20141514_JEM_20141514_TableS1.xlsx-Sheet1-Unnamed_1
Caption: Supplemental Material
Genes (79): BRF1, HMGN3, XRCC4, BRF2, EP300, CCNT2, CTCF, PHF8, E2F6, NSD2, MEF2A, CEBPD, ETS1, STAT5A, SMC3, TEAD4, YY1, TRIM28, RNF2, NR2C2, TAF7, GATA1, GTF2B, EGR1, SETDB1, KDM5B, SMARCA4, NFYB, SMARCB1, HDAC1, SRF, MAFK, CTCFL, POLR3A, NFE2, NELFE, CREB1, RUNX1, ERG, SMAD1, ATF1, GABPA, KDM1A, NR2F2, USF1, TCF7L2, ZBTB7A, ZNF263, E2F4, TAL1, SIX5, ATF3, NFYA, FOSL1, BHLHE40, ZBTB33, CHD2, HEY1, REST, PML, ELF1, BCLAF1, RAD21, HDAC2, SP1, SPI1, MAX, BDP1, ZNF274, GATA2, STAT1, THAP1, SAP30, RBBP5, TAF1, CEBPB, SIRT6, RFX3, SP2
